Paper: PMC5404112
Source: Rummagene, which extracts columns of genes from supplementary tables. Genes are given as human symbols even where the study used another organism, and not in the table's order.

Column: main.nxml--Methods
Caption: target genes and their role in endothelial cell function and homeostasis is shown in **Table 2**  Endothelial ERG target genesGeneAPLNRNOS3NOTCH4DLL4ENGHMOX1SNAI1SNAI2CDH5CLDN5ICAM2FLK1FLT1FZD4EGFL7HDAC6RHOARHOJMMP1SPARCTSP1VWF
Genes (7): UBE2I, PRKDC, AR, USP9X, SETDB1, MAPK1, ERG

Column: main.nxml--Unnamed_1
Genes (21): SNAI2, APLNR, ICAM2, CDH5, RHOJ, CLDN5, SNAI1, SPARC, EGFL7, FLT1, FZD4, NOS3, HDAC6, DLL4, RHOA, HMOX1, KDR, VWF, ENG, MMP1, NOTCH4
